Paper: PMC6383991
Source: Rummagene, which extracts columns of genes from supplementary tables. Genes are given as human symbols even where the study used another organism, and not in the table's order.

Column: pone.0209592.s010.xlsx-Table_S4-S4_Table_Gene_list_linked_to_other_relevant_networks_mined_from_three_organs_of_interest
Caption: **S4 Table**  Gene list linked to other relevant networks mined from three organs of interest.(XLSX)  Click here for additional data file
Genes (545): A2M, ABCE1, ACE, ACHE, ACKR1, ACSM5, ADAM12, ADCY6, ADORA2A, AGO3, AIFM3, AKT1, ALDH1A2, ALDH1L1, AMH, ANXA4, AP3B1, API5, AQP7, ARG1, ARHGAP1, ARL6IP5, ARSB, ASTN1, ATAD2, ATF1, ATG10, ATP6AP2, ATR, ATRX, AURKA, AURKB, AVP, AZI2, B2M, BACH1, BARD1, BASP1, BCL2A1, BIRC2, BIRC5, BLNK, BMP1, BMPR1A, BRF1, BTG1, BUB1, C1GALT1, CACNA1F, CALCB, CAMK2D, CAPRIN1, CARD10, CARD11, CARD14, CASP4, CASP8AP2, CAV3, CBFB, CCAR1, CCDC8, CCDC88A, CCKBR, CCNA1, CCNA2, CCNB1, CCNG1, CCR6, CD151, CD164, CD2, CD2AP, CD38, CD40, CD40LG, CD5, CD69, CD84, CDC34, CDC45, CDC7, CDCP1, CDH11, CDH17, CDIP1, CDK1, CDK6, CDKN3, CEBPA, CEBPE, CENPA, CENPE, CENPF, CERS6, CFH, CHMP5, CHTF18, CIT, CKAP2, CLCF1, CNKSR1, CNR1, COL18A1, COMMD3-BMI1, COPS5, COX5A, CRABP2, CREM, CRLF1, CSE1L, CSF3, CSHL1, CSNK1A1, CTR9, CTSG, CUL1, CUL4A, CUL4B, CWC15, CXCL10, CXCL11, CXCL13, CXCL9, CYFIP2, CYLD, CYP2J2, DAP, DAPK2, DCLRE1C, DDIAS, DDX47, DDX5, DEFB1, DEK, DGKD, DHRS2, DHX9, DLG1, DLG4, DLK1, DOCK8, DPH7, DSG2, E2F7, E2F8, EBAG9, EBF1, ECT2, EED, EEF1A1, EEF1E1, EFNA1, EGF, EGLN3, EGR2, EGR3, EHD3, EI24, EIF2A, EIF2AK1, EIF2AK2, EIF2AK3, EIF3H, EIF4E, EIF4G2, ELF1, ENC1, EPHB1, EPHB6, EXO1, EZH2, FADD, FBLN1, FBXO5, FCMR, FGFR4, FGL2, FKBP1A, FLI1, FLT3, FOXC2, FOXN1, FYB1, G2E3, GABPB1, GADD45B, GAST, GATA4, GDF5, GFRA3, GMCL1, GMNN, GNA11, GNA13, GNAO1, GNAT1, GNPNAT1, GPR18, GPR183, GREM1, GRIA2, GRN, GSTZ1, GUCA2A, GUCA2B, H1-7, H2AX, HAT1, HAUS1, HELLS, HIF1A, HLTF, HMGB1, HMGCR, HMGN5, HMMR, HNRNPC, HNRNPK, HOXA5, HOXA9, HOXB13, HSP90AA1, HSPA8, HSPB6, HSPH1, HUS1, ID1, ID2, IFIH1, IFNGR2, IHH, IKZF1, IKZF3, IL18, IL1B, IL36G, IL36RN, IL6ST, IL7R, ING1, IRF1, ITGA4, ITGB4, ITIH4, ITK, ITPR1, IVNS1ABP, JCHAIN, JMJD1C, KAT2B, KCNA3, KCNH2, KCNJ1, KCNRG, KDM2B, KHDRBS1, KIF18A, KIF1B, KIF3A, KISS1, KIT, KMT2A, KMT2B, KPNA2, KRT14, LANCL2, LCK, LCP1, LCP2, LDOC1, LGALS3, LGMN, LGR5, LHX4, LIG1, LIMS1, LIN7C, LIPA, LMNA, LRP2, LTA, LTBR, LUM, LY75, LYN, MAD1L1, MAD2L1, MAG, MALT1, MAP1B, MAP2K4, MAP3K1, MAP3K2, MAP3K7, MAPK1, MAPK12, MAPK8, MCM2, MCOLN3, MDM2, MEF2C, MELK, MEOX2, MFN1, MIB1, MRPS30, MSH6, MTDH, MTMR9, MTPN, MYCN, MYD88, MYO6, MYOD1, NAA16, NAE1, NCEH1, NCK1, NCOA4, NDC80, NDEL1, NEK1, NEK6, NEK7, NGF, NKX2-3, NLRC4, NOTCH1, NOX1, NPM1, NPPA, NR4A1, NRGN, NTRK3, NUF2, NUMB, OCLN, PACS2, PAFAH1B2, PAG1, PARD3, PAX3, PBX3, PCNA, PDCD10, PDCD4, PDGFB, PELI1, PF4, PHIP, PIAS3, PIDD1, PIK3CA, PIK3CB, PITPNA, PKN2, PLAC8, PLCG2, PLG, PLP1, PLS1, PLSCR1, PMAIP1, PML, POT1, PPM1A, PPP1CC, PPP1R11, PPP1R1B, PPP2R3C, PPP3CA, PPP3R1, PPT1, PRKAA1, PRKAR1A, PRKD3, PRKDC, PRMT1, PSMB1, PSMD10, PSTPIP1, PTCRA, PTGER1, PTGER4, PTN, PTTG1, PUM1, PXN, RAB27A, RACGAP1, RAD21, RAP1B, RASA1, RASGRP1, RASGRP3, RASGRP4, RASSF5, RAX, RB1CC1, RBBP4, RBBP6, REL, REST, RET, RGS1, RGS4, RGS6, RICTOR, RIPK2, RIPOR2, ROCK1, RPS6KA5, RRAS2, RRM1, RRM2, RTN1, RTN4R, S1PR4, SAMSN1, SASH3, SATB1, SEC61G, SELE, SELENOF, SEMA3A, SEMA3F, SEMA4A, SENP8, SET, SETX, SF3B1, SF3B6, SGPP1, SH3KBP1, SHCBP1, SHH, SIAH1, SIRT1, SKP2, SLC39A10, SLC39A6, SLC46A1, SLK, SMAD6, SMARCB1, SMARCE1, SMURF2, SNX33, SOAT1, SORBS2, SOS2, SP3, SPAG16, SPINK7, SRPK2, ST8SIA4, STAT1, STK26, SUB1, SUMO1, SUPV3L1, SYK, TAB1, TAB2, TAF9B, TANK, TAX1BP1, TBK1, TBL1XR1, TBX4, TBX5, TCF12, TDP2, TFAM, TFB1M, TFDP1, TFRC, TGFA, TGFBR1, TGFBR2, THOC1, TIA1, TIAM1, TIGAR, TINAG, TIRAP, TK1, TLR4, TLR5, TLR8, TLR9, TLX1, TNFAIP3, TNFRSF13C, TNFRSF1A, TNFRSF21, TNFSF11, TNFSF13B, TNFSF4, TNIP1, TNNI3, TOP2A, TOP2B, TOPBP1, TOX, TP63, TP73, TPX2, TRADD, TRAF1, TRAF2, TRAF6, TRAIP, TRIM29, TRIM32, TRPM2, TTK, TYR, UBA2, UBA3, UBD, UBE2N, UBE2V1, UIMC1, UPF1, URI1, USP10, USP12, VASH2, VCAM1, VPREB1, WDR26, WDR44, WDR48, WEE1, WIPF1, XRCC4, XRCC5, YBX3, YME1L1, YWHAB, ZFAND5, ZFAND6, ZFR, ZMAT3

Column: pone.0209592.s010.xlsx-Table_S4-Unnamed_2
Caption: **S4 Table**  Gene list linked to other relevant networks mined from three organs of interest.(XLSX)  Click here for additional data file
Genes (344): ABCG2, ACVR1C, ADAMTS12, ADNP, ADORA2A, AIRE, ALOX15, ANGPT1, ANGPT2, APH1A, AQR, ARC, ARHGAP35, ARID5B, ART3, ASAP2, ATAD2, ATF1, ATM, ATRX, AZI2, BARHL1, BBS12, BECN1, BIRC3, BMP2, BMP5, BOLL, BTLA, BUB1B, CALCB, CAPRIN1, CASP1, CAV1, CCL13, CCL19, CCL2, CCL20, CCNB1, CD2, CD200, CD200R1, CD247, CD27, CD38, CD48, CD8A, CD99L2, CDC7, CDC73, CDK1, CDKN3, CENPA, CENPE, CGA, CHEK1, CHRM3, CIDEA, CLC, CLEC1B, CNR1, COL25A1, CR2, CREM, CRHBP, CRHR1, CTSS, CTSV, CUL3, CWC15, CXCL11, CXCL12, CXCL13, CXCR1, CYLD, CYP1B1, CYSLTR1, DACH1, DCK, DGKB, DIAPH2, DIRAS3, DKC1, DKK1, DLG1, DPH5, DSG2, DUSP10, EAF2, ECE1, EDNRB, EED, EEF1E1, EFNB3, EGF, EIF2A, EIF4E, ELMO1, ENPP2, EPG5, EPHA4, ERG, ESR2, ETS1, EZH2, FAN1, FASLG, FAU, FBXL5, FBXO11, FBXO5, FGF3, FGF7, FLI1, FN1, FOXJ1, FOXN4, FOXO3, FUT8, FYB1, FZR1, G2E3, GABPB1, GAD2, GADD45G, GAST, GDF15, GIT2, GLIPR1, GMNN, GNAI3, GNAO1, GNAQ, GPR17, GPR18, GPR183, GRIN2A, GRK2, GRM1, GRP, GUCA2B, GZMA, H3C7, HAS2, HCST, HDC, HFE, HILPDA, HK2, HLA-E, HMGB1, HMGN5, HNRNPC, HOXA11, HPGD, HRH3, HTR2B, ICOS, ID2, IFIT3, IFNA14, IFNA8, IFNGR1, IGF1R, IKZF1, IL18, IL19, IL36A, IL37, IL6R, IL6ST, IMPDH2, INHA, INSL6, ISG15, ITGA1, ITGA4, ITGAV, ITGB1, ITGB3BP, ITK, JAK2, JCHAIN, JMJD1C, KCNA3, KCNB1, KCND2, KCNJ6, KIF18A, KIF2A, KLRB1, KLRC1, LCP2, LHCGR, LIN7C, LIPA, LRP2, LY75, LY96, MAP1B, MAPK10, MDM2, MEF2C, MEOX2, MMP12, NDC80, NEK7, NEUROG1, NFYA, NLRP5, NPM1, NPY1R, NR4A1, NR5A2, NRG4, NT5C1B, NTS, NUP62, OLFM4, P2RX7, PACS2, PALB2, PDE9A, PEG10, PEG3, PELI1, PF4, PGLYRP2, PIM1, PITX2, PLA2G10, PLA2G4A, PLA2G7, PLAU, PLK4, PML, PON1, POSTN, PPARD, PPARG, PPM1D, PRDM1, PRF1, PRKACB, PRKCB, PRKD3, PRKN, PROC, PSEN1, PTAFR, PTGDR, PTGER3, PTHLH, PTN, PTPN22, RAB8B, RACGAP1, RASGRP1, RECQL, REST, RETREG1, RGS1, RHOH, RICTOR, RPS6KA5, SALL1, SALL4, SAMSN1, SCARB2, SCG2, SCTR, SELE, SERPINB4, SF3B6, SGMS1, SH3GL2, SH3GLB1, SHQ1, SIGLEC9, SIRT1, SKIL, SLC11A1, SLC19A3, SLC1A5, SLC31A1, SLC33A1, SLC39A10, SLC4A7, SNCA, SNRK, SOX10, SSTR2, ST8SIA4, STAT1, STAT2, STAT4, STIM2, STK4, SULF1, SUPV3L1, SWAP70, TAC1, TAF9B, TBC1D15, TEX11, TFAM, TFAP2C, TFB1M, THBS4, TLR5, TLR6, TLR8, TMF1, TMX1, TNF, TNFAIP8, TNFRSF17, TNFSF10, TNFSF8, TOP2A, TPM3, TPX2, TRIM23, TRNT1, TRPC1, TRPM2, TTF1, TYRP1, UBD, UBE2V2, UCP1, UHRF2, UPF1, VCAM1, VDR, VIP, VPS13A, WEE1, WIPF1, WNT5A, XDH, XRCC4, ZBTB16, ZNF346

Column: pone.0209592.s010.xlsx-Table_S4-Unnamed_4
Caption: **S4 Table**  Gene list linked to other relevant networks mined from three organs of interest.(XLSX)  Click here for additional data file
Genes (101): ADAM12, ANGPT1, ARC, ARL6IP5, ATG10, BCL6B, BUB1, CAPRIN1, CCNA2, CCNB1, CCNG1, CD164, CD84, CDK1, CENPE, CHMP5, CKAP2, CNR1, COMMD3-BMI1, CREM, CXCL10, CXCL11, CXCL9, CYLD, DAPK2, DDIAS, ECEL1, ECT2, EIF2S1, EIF3I, FBXW7, FGL2, FZD2, GLIPR1, GPM6B, HMGN5, HMMR, HPGD, IKZF3, IL6R, IL6ST, KAT2B, KIF18A, MAD2L1, MAP3K10, MAP3K2, MEF2C, MELK, MIB1, MTMR9, MYO6, OXR1, PAFAH1B2, PAX2, PDCD10, PHIP, PI3, PIK3CB, PLSCR1, PPARG, PPP1CC, PPP1R1B, PTGER3, PTTG1, RAB27A, RACGAP1, RAP1A, RASGRP1, RBBP6, RBPJ, REL, REST, SEMA3A, SEMA3F, SERPINI1, SLC25A24, SLC39A10, SLCO1B3, SLK, STAT1, SUB1, SUMO1, TAF9B, TBL1XR1, TFB1M, THRB, TIA1, TMEM123, TMEM14A, TMX1, TNS4, TOP2A, TRNT1, TTK, TWIST2, TXK, UBE2V2, VEGFC, XRCC4, YME1L1, ZMAT3

Column: pone.0209592.s009.xlsx-Table_S3-S3_Table_Gene_list_enriching_microtubule_network_mined_from_three_organs_of_interest
Caption: bacterial colonization and concurrent transcriptional changes, suggesting a shift in microtubule activities (Table 2). **S3 Table**  Gene list enriching microtubule network mined from three organs of interest.(XLSX)  Click here for additional data file
Genes (247): ACAP2, ACE, ACKR1, ACTR2, ADCY6, ADORA2A, AGTPBP1, ARHGAP20, ARHGAP5, ARHGEF9, ARPC2, AURKA, BARHL2, BASP1, BCL6B, BECN1, BIRC5, BMERB1, BMP2, CACNA1F, CAP1, CAV1, CCDC8, CCDC88A, CCNB1, CD2AP, CDC42EP1, CDK1, CDK11B, CDKL5, CENPE, CENPF, CEP170, CEP192, CEP290, CEP350, CEP70, CEP83, CHAMP1, CHEK1, CHRNA1, CIT, CKAP2, CKB, CNP, CNR1, CNTN4, CRKL, CRMP1, CTSS, CXCL10, CXCR1, CYLD, DAAM1, DBN1, DCX, DGKG, DLG1, DLG4, DLGAP5, DNAI2, DSCAM, DYRK1A, ECEL1, ECT2, EEF1A1, EFNA1, EGF, EGR3, ELAVL4, ELMO1, EML4, ENC1, EPHA3, EPHA4, ERBIN, EVI5L, FBXO5, FEZF2, FGD4, FGF7, FOXC2, FOXJ1, FOXM1, FUT8, GALR2, GAS2L2, GNA13, GNAO1, GNAT1, GRP, HMGB1, HMGB2, HNRNPK, HPRT1, HSP90AA1, ID1, IGF1R, ITGA4, ITGB1, ITGB4, ITPR1, KIF18A, KIF20B, KIF23, KIF2A, KIF2C, KIF3A, KIF5C, KIFBP, KIRREL3, KIT, LASP1, LCP1, LCP2, LECT2, LIFR, LYN, MAD2L1, MAP1A, MAP1B, MAP2, MAP2K4, MAP3K1, MAP3K7, MAPK1, MAPK10, MAPRE1, MARCKS, MARK1, MFN1, MID1, MMP12, MTSS1, MYH4, MYO6, NCAM1, NCK1, NDC80, NDEL1, NEDD1, NEFL, NEK1, NEK2, NEK6, NEK7, NEU4, NEUROD2, NEUROG3, NFIX, NIN, NOTCH1, NR0B1, NRP2, NTRK3, OFD1, PARD3, PAX2, PDGFB, PHACTR1, PI4K2B, PIK3CA, PJA2, PLAU, PLCG2, PLG, PLXNB1, POC1B, PON1, PPP2R2C, PPP3CA, PRC1, PRKACB, PRKN, PRMT1, PROC, PRSS12, PSEN1, PTPRF, PTPRK, PTPRZ1, RAB21, RAB2A, RACGAP1, RAD21, RAN, RANBP2, RAP1B, RAPH1, RASSF5, RBBP4, RBFOX2, RET, RGS2, RGS6, RIMS4, RNF19A, RNF6, ROCK1, RTN4R, SCLT1, SDK2, SEMA3F, SEMA4A, SEPTIN7, SHH, SHTN1, SLC12A5, SLITRK2, SLITRK3, SLITRK4, SMARCE1, SNAP29, SNX10, SPAG16, SPG11, STK26, STMN4, STXBP5, SUMO1, SYK, SYNGAP1, TAF1L, TBK1, THBS4, TIAM1, TLR4, TMEM17, TMEM237, TMEM67, TNF, TNFRSF21, TOP2B, TPM3, TPX2, TRDN, TRIM9, TTK, TUBA8, UBE3A, UBQLN2, UHMK1, VGF, VIP, WDR62, WEE1, WIPF1

Column: pone.0209592.s008.xlsx-Table_S2-S2_Table_Gene_list_enriching_ubiquitin_network_in_submandibular_LN
Caption: the regulation of the ubiquitin network was significantly altered in submandibular LN (Table 2). **S2 Table**  Gene list enriching ubiquitin network in submandibular LN.(XLSX)  Click here for additional data file
Genes (42): ANAPC10, B2M, BIRC2, CDC34, CUL1, DNAJB9, DNAJC10, DNAJC16, DNAJC5B, HSP90AA1, HSPA12B, HSPA13, HSPA8, HSPB6, HSPH1, MDM2, ODF1, PSMA1, PSMA4, PSMB1, PSMB6, PSMD10, PSMD14, SKP2, SMURF2, UBD, UBE2D2, UBE4A, UCHL5, USP1, USP10, USP12, USP14, USP16, USP25, USP3, USP32, USP34, USP42, USP44, USP8, ZBTB12
